Gene lists read by software from the paper's tables and supplementary files (Rummagene). Names were converted to human gene symbols, whatever the organism studied; row order is not kept.

Genes (562): ABCF1, ABCF2, ABI1, ABRAXAS2, ACTL6A, AHDC1, AIMP1, AIMP2, ALYREF, AMOT, AMOTL1, AMOTL2, ARHGEF2, ARID1A, ARID1B, ARRDC1, ASCC3, ASNSD1, ASPH, ATXN2, ATXN2L, BABAM1, BABAM2, BAG2, BAIAP2, BCAS2, BCAT1, BMS1, BRCC3, BTF3, BUB3, C11orf98, C1QBP, C1orf35, CAD, CAPRIN1, CAPZA2, CAPZB, CARS1, CAV1, CBR1, CBS, CCDC124, CCDC137, CCNT1, CCT3, CCT6B, CDC5L, CDK9, CFL1, CHERP, CHLSN, CHMP1A, CHTOP, CKAP4, CLTC, COXFA4, CPSF1, CPSF2, CPSF3, CPSF6, CPSF7, CTDP1, CTTN, DAP3, DARS1, DDX1, DDX17, DDX18, DDX21, DDX27, DDX47, DDX5, DDX50, DDX6, DECR1, DGCR8, DHCR24, DHRS2, DHX15, DHX29, DHX30, DHX57, DHX9, DNAJA1, DNAJC13, DNAJC21, DNTTIP1, DPF2, DPM1, DPYSL2, DPYSL3, DROSHA, DVL2, DYNLL2, EBNA1BP2, EDF1, EEF1A2, EEF2, EFTUD2, EIF2S1, EIF3A, EIF3B, EIF3D, EIF3E, EIF3F, EIF3G, EIF3H, EIF3I, EIF3J, EIF3K, EIF3L, EIF3M, EIF4A3, EIF4G1, EIF4G2, EIF5B, EIF6, ELAVL1, ELOB, ELOC, EPRS1, ERH, ERI1, ETV6, EWSR1, EXOSC10, EXOSC3, EXOSC4, EXOSC6, EZHIP, FAM120A, FAM168A, FASN, FAU, FBL, FIP1L1, FLNA, FMR1, FTSJ1, FTSJ3, FXR1, FXR2, G3BP1, G3BP2, GAR1, GFPT1, GIGYF2, GNL2, GNL3, GPATCH4, GPN1, GPN3, GRB2, GRWD1, GTF2B, GTF2F2, GTF3C1, H1-0, H1-1, H1-10, H4C1, HADHA, HADHB, HCFC1, HDAC1, HDAC2, HDLBP, HEXIM1, HNRNPA0, HNRNPA2B1, HNRNPA3, HNRNPC, HNRNPD, HNRNPF, HNRNPH3, HNRNPK, HNRNPL, HNRNPM, HNRNPR, HNRNPU, HNRNPUL1, HP1BP3, HSD17B10, HSP90AA1, HSP90AB1, HSPA1A, HSPA5, HSPA8, HSPB1, HSPH1, IAH1, IARS1, IFRD1, IGF2BP1, IGF2BP2, ILF2, ILF3, IPO5, IQGAP1, KARS1, KHDRBS1, KHSRP, KIF2A, KIF2C, KIFC1, KPNA2, KPNA3, KTN1, LACTB, LANCL2, LARP1, LARP4, LARP7, LARS1, LDLRAD4, LGALS1, LGALS3BP, LIN7C, LRRC59, LSM14B, LUC7L, LUC7L2, LUC7L3, LYAR, LYPLA2, MAGEB2, MAGED2, MAP3K20, MAP4, MAP7D1, MATR3, MIDEAS, MOV10, MPHOSPH10, MTDH, MTHFD1, MTHFD1L, MTPAP, MTREX, MVP, MYBBP1A, MYL6, MYO1C, NACA, NAP1L1, NAT10, NCBP2, NCKAP1, NDFIP1, NELFB, NELFE, NEMF, NF2, NHSL3, NIFK, NKRF, NMD3, NMNAT1, NONO, NOP16, NOP2, NOP58, NPM1, NSUN2, NUCLEOLIN, NUDT21, NUFIP2, NUMA1, NUP155, OGT, P3H1, P3H3, PA2G4, PABPC4, PALLD, PALS1, PARK7, PARP1, PATJ, PCBP1, PDCD4, PDCD6, PDLIM7, PDRG1, PEF1, PES1, PFDN2, PFDN6, PGAM5, PHB1, PHB2, PHF8, PHGDH, PIH1D1, PKP2, PLOD1, PLPBP, PLRG1, POLR2A, POLR2B, POLR2C, POLR2D, POLR2E, POLR2F, POLR2G, POLR2H, POLR2I, POLR2L, PPAN, PPIB, PPP1CA, PPP1CB, PPP1R10, PRC1, PRDX3, PRKDC, PRKRA, PRMT1, PRPF19, PRPF6, PRPF8, PRRC2A, PRRC2B, PRRC2C, PSME1, PSME2, PTBP1, PTPN14, PWP2, RACK1, RALY, RARS1, RBM10, RBM14, RBM17, RBM28, RBM34, RBMX, RC3H1, RCC2, RECQL4, RECQL5, RFC1, RFC2, RFC3, RFC4, RFC5, RMP64, RPAP2, RPAP3, RPF2, RPL10, RPL10A, RPL11, RPL12, RPL13, RPL14, RPL15, RPL17, RPL18, RPL18A, RPL19, RPL21, RPL22, RPL22L1, RPL23, RPL23A, RPL24, RPL26, RPL26L1, RPL27, RPL27A, RPL28, RPL29, RPL3, RPL30, RPL31, RPL32, RPL34, RPL35, RPL35A, RPL36, RPL36AL, RPL37, RPL38, RPL4, RPL5, RPL6, RPL7, RPL7A, RPL8, RPL9, RPLP1, RPLP2, RPN2, RPS11, RPS12, RPS13, RPS14, RPS15, RPS15A, RPS16, RPS18, RPS19, RPS2, RPS20, RPS21, RPS23, RPS24, RPS25, RPS27, RPS27L, RPS28, RPS29, RPS3, RPS3A, RPS5, RPS6, RPS7, RPS8, RPS9, RRBP1, RRP12, RRP1B, RTCB, RTRAF, RUVBL1, RUVBL2, S100A2, SAFB, SART1, SART3, SDAD1, SEC24C, SEC61B, SERBP1, SETX, SF3B1, SF3B2, SF3B3, SF3B4, SF3B5, SFPQ, SGPL1, SHC1, SKIC2, SKIC3, SKIC8, SLC25A1, SLC25A3, SMAP1, SMARCA2, SMARCA4, SMARCB1, SMARCC1, SMARCC2, SMARCD1, SMARCD2, SMARCE1, SMC1A, SND1, SNRNP200, SNRNP70, SNRPB2, SNRPC, SNRPD2, SNRPD3, SNU13, SPATS2, SPATS2L, SRBD1, SRP14, SRP54, SRP68, SRP72, SRPK1, SRPK2, SRRM2, SRSF1, SRSF10, SRSF2, SRSF3, SRSF5, SRSF6, SRSF7, SSRP1, STAT1, STAT3, STAU1, STAU2, SUPT16H, SUPT4H1, SUPT5H, SUPT6H, SYNCRIP, TAF15, TAGLN2, TBL2, TBL3, TCIRG1, TCOF1, TFAM, TFB1M, THRAP3, TIGAR, TIMM50, TJP1, TK1, TOE1, TOP1, TOP2A, TOP2B, TP53BP2, TP73, TRA2A, TRIM25, TRIM28, TRMT112, TRMT1L, TSG101, TSLIG3A, TSPYL5, TSR1, TUBB, TUBB3, TULP4, U2AF1, U2AF2, U2SURP, UBA6, UBAP2, UBAP2L, UBTF, UPF1, URI1, USP10, USP15, USP24, USP5, USP6NL, USP9X, UTP18, UXT, WASF2, WBP2, WDR33, WDR5, WDR6, WDR89, WWP1, WWP2, XRCC5, YBX3, YTHDC2, YTHDF3, YWHAQ, YWHAZ, ZC3HAV1, ZC3HAV1L, ZNF622, ZNF638
Column: supp_gad.321943.118_Supplemental_Table_S1.xlsx-Caron_et_al__TableS1-Unnamed_1
Caption: Supplemental Material

Paper: PMC6546063
